Source: Rummagene, which extracts columns of genes from supplementary tables. Genes are given as human symbols even where the study used another organism, and not in the table's order.

Genes (7): IGF1R, COL2A1, GHR, NF1, IHH, FGFR3, NPR2
Column: EC-22-0214.nxml--Gene
Caption: Additionally to P/LP variants, 13 variants were classified as VUS in 12 patients (**Table 4**)  Variants of uncertain significance identified by targeted panel sequencing and CNV analysis in 12/102 patients with ISSNPR2IGF1RNF1IHHCOL2A1GHRFGFR3

Genes (10): NF1, GHSR, IHH, FGFR3, BRAF, NPR2, ACAN, CBL, COL2A1, PTPN11
Column: EC-22-0214.pdf-3-Gene

Genes (19): CDH2, COL2A1, CCDC8, ARNT2, BRAF, WASHC3, DGCR8, ADAMTS10, BMPR1B, EP300, FBN1, COMP, CBL, CDON, CREBBP, DMXL2, CUL7, ADAMTS17, BMP2
Column: supplementary_table_1.pdf-0-ACAN
Caption: Supplementary Material

Genes (19): FGFR3, IGF1, IGF1R, HDAC6, GHRHR, HRAS, GHR, GHSR, HHIP, FGFR1, HESX1, GPR161, GDF5, GNAS, GHRH, HOXA9, HMGA2, GH1, GLI2
Column: supplementary_table_1.pdf-0-FGF8
Caption: Supplementary Material

Genes (19): ANOS1, KMT2D, LZTR1, NPPC, NPR2, NSUN2, IHH, MEF2C, NF1, NRAS, LHX3, MAP2K1, IGSF1, LHX4, KRAS, IGFALS, IGSF10, NPPB, MAP2K2
Column: supplementary_table_1.pdf-0-IGF2BP2
Caption: Supplementary Material

Genes (19): PTCH1, PAPPA2, PAX6, PRKG2, PITX2, PROKR2, RASA2, RUNX2, RIT1, OBSL1, PTPN11, POU1F1, PNPLA6, ROR2, SHH, RAB3IP, RAF1, PROP1, RNPC3
Column: supplementary_table_1.pdf-0-OTX2
Caption: Supplementary Material

Genes (16): SOX6, TCF7L1, SOX9, SMO, SOX5, SHOX2, SOS1, TGIF1, WNT5A, SIX3, ZIC2, SOX2, STAT5B, SOS2, SOX3, SRCAP
Column: supplementary_table_1.pdf-0-SHOC2
Caption: Supplementary Material

Paper: PMC9716379
